Paper: PMC8811308
Source: Rummagene, which extracts columns of genes from supplementary tables. Genes are given as human symbols even where the study used another organism, and not in the table's order.

Column: Table5.xlsx-cMap-Unnamed_4
Caption: Click here for additional data file
Genes (9): ADRB2, AR, CHRM5, CYSLTR1, EGFR, HIF1A, PGR, SCN5A, TUBB

Column: fgene-13-812674.nxml--Cell_type
Caption: was further used to analyze the correlation between ACSL4 expression and immune cell markers (**Table 2**)  Correlations between ACSL4 and Gene Markers of CD8+ T cell, TAM, M2, Neutrophil, CAF in GEPIARCD8+T cellCD8BTAMIL10CD68M2VSIG4MS4A4ANeutrophilCSF1RCAFPDGFRBTGFB1THBS1CD33DCHLA-DPB1HLA-DQB1HLA-DRAHLA-DPA1NRP1ITGAX
Genes (19): CD33, CD68, CD8B, CSF1R, DCX, HLA-DPA1, HLA-DPB1, HLA-DQB1, HLA-DRA, IL10, ITGAX, KAT2B, MS4A4A, NRP1, PDGFRB, STIM1, TGFB1, THBS1, VSIG4
